Paper: PMC8599203
Gene lists read by software from the paper's tables and supplementary files (Rummagene). Names were converted to human gene symbols, whatever the organism studied; row order is not kept.

Column: ciab216_suppl_supplementary_table_s4.xlsx-Table_S4-Unnamed_1
Caption: 7, 11 and 16, were not located within genes of functional significance for OM (**Supplementary Table 4**)  Click here for additional data file
Genes (23): ATP10B, BTBD9, C5orf63, CCDC167, CEP70, DMXL1, DTWD2, FAIM, FBN2, GLO1, MDGA1, MZF1, NR3C1, PLCL2, PPIC, RBFOX1, SLC27A5, SNX2, TNFAIP8, TRIM28, ZBTB45, ZFAND3, ZNF608
